Source: Rummagene, which extracts columns of genes from supplementary tables. Genes are given as human symbols even where the study used another organism, and not in the table's order.

Genes (12): BBS9 C12orf57 C2 C3 C4A C5 C6 C7 C9 PLAC8 SUPT20H TBL1XR1
Column: mgen-6-446-s001.xlsx-Sheet1-cgMLST_Complex
Caption: Supplementary material 1  Click here for additional data file

Paper: PMC7725330
